Source: Rummagene, which extracts columns of genes from supplementary tables. Genes are given as human symbols even where the study used another organism, and not in the table's order.

Genes (9): AKT1, AKT2, ALB, CAT, IGF1, INSR, NOS3, PPARG, TNF
Column: v1.xml-Table_1-Protein

Genes (9): AKT1, ALB, HIF1A, IGF1, MMP9, PPARA, PPARG, PTGS2, TNF
Column: v1.xml-Table_2-Target

Paper: PMC13598745
